Gene lists read by software from the paper's tables and supplementary files (Rummagene). Names were converted to human gene symbols, whatever the organism studied; row order is not kept.

Genes (570): IGF2 CEP68 EWSR1 FZR1 ATF7IP CCR3 GTF3C1 GZMM EBI3 APOE PCM1 UBE2L3 TCL1A CCR2 GZMB THBS4 PHC3 CCL1 SH2D1A CRIM1 SYNGR3 TMC6 PMCH FOXP3 DENND5B EGFL6 IGFBP7 KIR2DS2 ADH1B CYBB CD101 PNOC MARCO CDK5R1 TRD CD1C FEZ1 DGKI SCARB2 BATF MS4A2 CD1B DPP4 ENTPD1 THBS1 CCL7 ASPSCR1 LRFN4 MADD CD8B GATA3 LAMP3 XBP1 RPP25 EEF1A2 FCGR3B GADD45A IL17RA PSPC1 HPGD ATF2 COL3A1 CENPF TPM1 VWA5A LIMA1 MS4A4A CD93 BCL11B FCAR LDB3 ABT1 IL5RA GNLY CPA3 LAIR2 KIR2DL3 SF1 MAF CDC7 ADARB1 ZNF91 SPN SPARCL1 HNRNPH1 ABCB4 KCNK5 LMAN2L SCN3A SLC7A6 ZNF764 SLC6A8 TNFRSF10C HDC DDIT3 NAP1L4 QRSL1 KIR3DL1 S1PR5 KLF12 SPAG4 MZB1 DDX17 ACTG2 CTSG MPPED1 RAP1GAP FXYD3 SLC16A7 EMP1 GNG12 ENC1 FGF3 PRR5 TMEM259 IGL MROH7 IL10 LTA EPN2 NFATC3 NOS2 LAMA4 WHAMM BCAT1 TBCC DUSP5 KIT TRMO DDX50 PASK DNAJB1 SMAD1 FLI1 ITGB4 LAYN TCTN2 CDH17 TNFRSF17 RHOD CXCR6 TBC1D5 TAL1 TECPR2 SMPD3 ADCY1 HAUS3 AQP3 MYLK DOK5 CD68 FYB1 OAS3 BCL2 THADA BMP4 EZR GUCA1A CAMLG CH25H PREP PLCH2 B3GAT1 CCR9 PTGS2 BACH2 VSNL1 RAI14 ARG1 CD1A PHEX SLC24A3 MGP CTSW WDHD1 HLA-DQA1 PTGER4 IFT38 RRAD F13A1 MME CRISP3 REN GNA11 ABCC4 TLE5 VEGFD CLEC10A PDLIM4 PF4 MYH11 GLDC SIAH1 ZNF528 FZD2 FOXP1 TIPARP CASP8 SGMS1 TRAPPC9 F5 AHI1 CXCR2 IL12RB2 GGT1 KLRB1 GNG7 SH3TC1 SLC7A10 CDC5L NUP107 SLC22A4 ACACB STX16 BTG3 ABCB9 PVALB TRAT1 PPP2R5C STK39 CYP4F3 TEAD4 ABHD2 COL8A2 CLEC5A HBEGF S100A2 MCM3AP DYSF GPC4 MFAP2 SIGIRR CD19 FCRL2 LRP8 MAGEH1 TINAGL1 HES1 SLC39A14 SIGLEC5 GZMH CDC14A CHGB BST2 SNRPD1 RPP38 CDK16 ZBTB16 KRT20 MAPRE3 MRC2 SPON2 PMEPA1 NTSR1 SCG5 MICAL2 DEFA5 PRX TRIB1 ST3GAL1 MEFV MMP12 RBP1 KLRD1 GOLGA8A PTGS1 FN1 FRYL ARHGAP8 TSPAN8 SLC7A8 CHIT1 RGS5 HSD11B1 GATA2 FAM111A MAST1 SIGLEC6 SGCB CEACAM8 NEFL GZMA IRF8 DNASE2B IL22 CCND1 RPA1 SRSF7 CD160 NCR1 ATG7 VAMP2 EOMES FPR1 KCNG2 CCL17 KRT13 HSPA5 APBB2 VEGFC SLC1A5 IDO1 CD8A NFATC4 ANP32B PRKCQ CEACAM3 ZNF22 MS4A1 TGFB1 RUNX3 CD6 STRA6 TACSTD2 FUT5 CD3D MEF2C PTGIS LEPROTL1 JAG2 CSF2RB ADCYAP1 ICOS PHF10 LIME1 MAOB TIMM8A G0S2 SIRPG PPM1H PTGDS CD72 TPSAB1 TYR ELANE UGT2B17 STAT3 AKT3 USP9Y TKTL1 CEBPB KIR2DS5 KAT6A F12 HS3ST2 CREBZF CSF3R NCALD CRISPLD2 SYT17 FKBP4 CCL22 IKZF2 CSF2 ELAPOR1 SLC18A2 ICA1 DUSP2 BST1 SMAD2 CD2 FBLN1 ALDH1B1 FPR2 HLA-DOB MYO7A PTPN13 KRT5 EVI5 ZNF205 XCL2 NKG7 ZNF609 RRP12 LRRN3 ANOS1 COLEC12 KLRK1 TSHR MAP3K1 CD163 C1R HOXA9 CHI3L1 BCL11A KCNJ15 KIR2DS1 BLNK CTNS NFIB PDCD1 CD1E MLPH KCNH2 THUMPD1 WASL CSF1R ST8SIA1 CD38 APOL3 LTK RCOR3 MS4A6A CTLA4 KMT2A ZEB1 KIR3DL2 MRTFB ASF1A SYNJ1 DCSTAMP SEC24C SLC30A5 POMT1 UTS2 RORA SPIB HEPH CR2 CYSLTR2 CD84 RBM3 PDPN FOXJ1 TXK NR0B1 COCH PPARG DTNB CREB5 CCL13 CD209 CEACAM5 KLRF1 TPSB2 HEY1 DHRS2 LRBA CYLD LDLRAD4 GM2A PRF1 SULT1C2 NEIL3 CALD1 KLK6 NPR1 SLC27A5 FGF18 NUDT9 BAMBI CCL4 ATM SLC25A37 CD70 ZFP36L2 GDPD5 INHBB BLK CAT CTSK TBXA2R INPP4B TARP H1-2 TOX MYO6 KIR3DL3 CDKN2AIP IL3RA TGIF1 MB SCG2 APOD HRH4 DUSP4 BLVRB VASH1 TRAF3IP3 DHFR LILRB2 PLPP3 CALB2 HIF1A PRG2 KIR3DS1 CDC25C LAG3 LILRA4 AGR2 FDX1 TRIM29 CD3G IL26 RTKN2 MYO15B CD244 PTGDR2 PRPF31 PDE4B FABP4 ALPL MGAM MUC3B REPS1 PCNX1 PPP4R3A BMP7 ZNF747 ME1 GALC PCOLCE2 HELLS TAGLN SKAP1 RYR1 PSMD4 DOCK9 TOP6BL LGALS4 FLT3LG SLC25A12 CXCL5 CARD9 S100A12 PPFIBP2 CHI3L2 TSC22D3 SRSF10 PPP1R2 DCN MPO ADGRE1 S100A3 TBCD SLC15A2 H4C12 ANK1 CAV1 PLA2G6 IL21R POLR2J2 XCL1 CMA1 SNRPN CXCL13 CD3E ABCG2 TGM5 BIRC5 CXCR5 CLC KLF9 GSTT1 ATP9A RORC OSBPL10 KBTBD11 GSTA4 SLC26A6 IL17A AMPD1 GIMAP5 HPSE MSR1 MICAL3 ATL2 BORA IFNG RNASE2
Column: 40425_2017_215_MOESM1_ESM.xlsx-S3_Candidate_markers-Gene
Caption: in all other cell types. We also included well-known markers for exhausted CD8 cells [**1**]  Legend: Tables detail 1) the TCGA download used in our analyses, 2) the markers analyzed in flow cytometry, 3) the candidate marker genes we derived from the literature, 4) the marker genes we ultimately selected, and 5) the genes present in the immunotherapy dataset of [31]. (XLSX 26 kb)

Genes (59): PNOC FOXP3 HDC PTPRC CD8B KLRD1 GNLY BLK FCRL2 FCGR3B CD209 XCL2 CEACAM3 IL21R FPR1 CD163 FCAR CD6 KIR2DL3 CD244 CD3G MS4A4A TNFRSF17 CD3D PRF1 LAG3 SIGLEC5 EOMES GZMB TCL1A CD84 KLRK1 GZMA TBX21 KLRB1 MS4A1 NKG7 CCL13 S100A12 TRAT1 CD19 HSD11B1 KIR3DL1 SPIB CD8A NCR1 TPSAB1 CSF3R CPA3 TPSB2 XCL1 MS4A2 CD3E CD68 GZMH PTGER4 SH2D1A CTSW KIR3DL2
Column: 40425_2017_215_MOESM1_ESM.xlsx-S4_Selected_markers-Gene; 40425_2017_215_MOESM1_ESM.xlsx-S6_Genes_in_Chen_2016-Gene

Paper: PMC5319024
